Paper: PMC9727259
Source: Rummagene, which extracts columns of genes from supplementary tables. Genes are given as human symbols even where the study used another organism, and not in the table's order.

Column: fonc-12-969396.pdf-8-TNF-a
Genes (5): TIMP2, MMP13, TNF, IL6, MMP10
